Gene lists read by software from the paper's tables and supplementary files (Rummagene). Names were converted to human gene symbols, whatever the organism studied; row order is not kept.

Genes (131): GDI2 YWHAQ GSTO1 NUCB1 HEXA PKM CALM1 PRDX1 PDIA3 AHNAK MMP2 CAP1 TPM2 COPA PLOD3 WDR1 EEF2 TNC PSAP POSTN CTSB ALDOA CLIC1 ACTN4 ACTBL2 HEXB CLEC11A MIF IGFBP5 PPIB LASP1 PDLIM1 MYL6 QSOX1 FLNA HSP90AA1 LDHA CALD1 GAPDH MYDGF SH3BGRL3 GSN HSPA8 EFEMP2 EIF4A1 MRC2 RCN1 HNRNPA2B1 PLOD1 FKBP1A VCAN ACTN1 PEBP1 FLNC AKR1A1 PLS3 COL6A1 MDH1 AKR1B1 ENO3 LTBP1 PSME1 IGF2 CST3 EMILIN1 MDH2 NPM1 LDHB LGALS3BP CTSD HSP90B1 PRKCSH MYH9 ENO1 YWHAB GSTP1 P4HB TPI1 PARK7 ARHGDIA HSPE1 VCL YWHAE GANAB TIMP2 COTL1 PPIA PFN1 TLN1 MSN CALU LOXL2 COL12A1 TPD52L2 HMGB1 COL6A2 PGAM1 ECM1 HSPA5 APP HSP90AB1 YWHAZ SOD1 PRCP FLNB TAGLN2 VIM PGK1 PSMA3 DPYSL2 TXNRD1 PLEC BASP1 TKT PSMB6 EZR HSPG2 CTHRC1 GLO1 CTSZ NPC2 BGN SERPINH1 CORO1C PRDX6 LGALS1 AARS1 FKBP10 IQGAP1 FN1 IGFBP4
Column: pone.0292268.s008.xlsx-Supp_Table_S7B_Core_SASP-Supplemental_Table_7__S7B_SASP_Comparison
Caption: **S7A Table**  A) Gene comparison of WT bone analysis to the Matrisome Database (Naba et al). Common genes from each matrisome compartment are separated and listed with total number of shared genes. B) Gene comparison to the Core SASP (Basisty et al.) showing 131 common genes.(XLSX)  Click here for additional data file

Paper: PMC10564166
